Source: Rummagene, which extracts columns of genes from supplementary tables. Genes are given as human symbols even where the study used another organism, and not in the table's order.

Genes (5): CD34, CD40, CD80, CD86, PTPRC
Column: zh3G791.nxml--Unnamed_2
Caption: adherence to tissue culture plastic, multipotency, and expression profile of specific cell surface antigens (**Table 1**)  Presence and absence of surface markers required for identification of human and mouse MSCHumanCD79α or CD19CD45CD34CD14 or CD11bHLA-DRCD86CD80CD40

Paper: PMC4652139
